Paper: PMC8261504 (part 112 of 183)
Source: Rummagene, which extracts columns of genes from supplementary tables. Genes are given as human symbols even where the study used another organism, and not in the table's order.

Column: ADVS-8-2101458-s006.xlsx-S_Table_8_1_TCGA-Unnamed_84
Caption: Supporting Table 8.1  Click here for additional data file
Genes (1355): AAK1, ABCA2, ABI2, ABL1, ACAA1, ACACA, ACADM, ACADSB, ACHE, ACKR3, ACR, ACSL4, ACSL6, ACTL6A, ACTN4, ACTR2, ACVR1, ADAM22, ADAMDEC1, ADAMTS19, ADCY7, ADGRF1, ADGRG3, ADH1B, AEBP1, AGFG2, AGXT, AHNAK2, AHR, AHRR, AIM2, AIPL1, AKR1C2, AKR1C3, AKT1S1, ALAS1, ALAS2, ALDH1A1, ALDH6A1, ALDH7A1, ALG6, ALK, AMELX, AMIGO2, AMOTL1, AMY1A, ANAPC10, ANGPT2, ANGPTL2, ANGPTL4, ANKRD22, ANKRD46, ANKS3, ANXA4, AOAH, APCDD1L, APOA1, APOE, APOL1, APOL6, APOOL, AQP1, ARAP3, ARCN1, ARHGAP29, ARHGAP4, ARHGAP5, ARHGEF10, ARHGEF12, ARHGEF18, ARIH2, ARL6IP4, ARMH3, ARPC2, ARRB1, ARSA, ASB1, ASB8, ASIP, ASNS, ATAD2, ATF2, ATF3, ATG12, ATG16L1, ATG9B, ATOSA, ATP10D, ATP11A, ATP13A3, ATP5MC1, ATP6V0D1, ATP8B1, ATPAF2, ATR, AVL9, B4GALT3, BAD, BAK1, BATF, BAX, BBC3, BCAP31, BCAT1, BCAT2, BCL2, BCL2L1, BCL6, BCR, BDNF, BEGAIN, BET1, BHLHE40, BIRC3, BLTP2, BMI1, BMP5, BMP6, BMP7, BNIP3, BOLA1, BPGM, BRCA1, BSG, BSPRY, BTC, BTD, BTG2, BUB1B, C10orf88, C11orf52, C16orf96, C1D, C1S, C1orf198, C2CD2, C5orf22, C8orf76, CA12, CACNB2, CACNG5, CADM1, CALD1, CALM3, CAMK2A, CAMKK2, CAP2, CAVIN2, CBFB, CBL, CBS, CBX5, CCBE1, CCDC34, CCL20, CCL4, CCL7, CCNA1, CCNB1, CCND1, CCND2, CCND3, CCNE2, CCNG2, CCNL2, CCR1, CD1D, CD22, CD300A, CD36, CD40, CD72, CD81, CD96, CDC23, CDC25A, CDC37, CDC42, CDC50A, CDCA4, CDCP1, CDH15, CDH17, CDK1, CDK13, CDK18, CDK2AP1, CDK4, CDKN1A, CDKN2A, CDO1, CEACAM1, CEBPA, CEBPG, CENPF, CENPL, CETN1, CFH, CHAF1B, CHD9, CHGB, CHI3L1, CHKA, CHMP1A, CHST11, CHST15, CHST7, CIB1, CITED2, CKS1B, CLASP1, CLDN10, CLDN16, CLDN23, CLDN9, CLIC6, CLIP2, CMA1, CMAS, CNKSR1, CNOT3, COA3, COA4, COIL, COL13A1, COL4A1, COL4A2, COL5A1, COL6A2, COMP, CORO7, COTL1, COX5A, COX7A1, COX7A2, COXFA4, CPA2, CPLX1, CPNE1, CPQ, CPSF4, CPT1A, CPXM1, CREB3L1, CREB5, CREBZF, CRISPLD1, CRLF1, CRTAP, CRYZ, CSDE1, CSF2RA, CSNK1G3, CSPG4, CSRNP1, CST1, CST6, CST8, CTC1, CTCF, CTNNA1, CTSB, CTSC, CTSL, CTSS, CUL1, CX3CL1, CXCL12, CXCR3, CXCR4, CYB5R2, CYCS, CYP17A1, CYP39A1, CYP3A7, CYP4B1, CYP4F2, DBI, DBT, DCT, DCTD, DCUN1D3, DDB1, DDR1, DDX17, DDX21, DDX39A, DEFB123, DENND2A, DEPP1, DEPTOR, DGKE, DGKG, DHRS11, DHX32, DIO2, DKC1, DKKL1, DLAT, DLG1, DLGAP5, DLX4, DNAJB1, DNAJB2, DNAJC3, DNAJC9, DOCK9, DORIP1, DPF2, DPH3, DPP4, DPT, DRD5, DST, DTNA, DUSP14, DUSP18, DUSP6, DUSP9, DUT, DVL2, E2F4, E2F5, EAPP, ECM1, ECPAS, EDF1, EDIL3, EEF1A1, EFCAB3, EFCAB7, EFNA1, EFNA5, EFNB2, EGR1, EGR2, EIF1AX, EIF2AK2, EIF3E, EIF3F, EIF4E3, EIF5A, ELF3, ELK4, ELOVL6, EMC8, EMG1, EMP2, ENO1, ENPP7, ENTPD7, EPAS1, EPHA3, EPHA4, EPHB4, EPOP, EPPK1, EPRS1, ERCC1, ERCC5, EREG, ERO1B, ESCO2, ESPL1, ETS2, ETV1, ETV4, EYA1, EZH2, EZHIP, F11, F13A1, F2, F2RL1, F5, F8, FADD, FAM149B1, FAM3A, FAM53C, FANCL, FAP, FBXO28, FBXO41, FCER1G, FCGR1A, FCN1, FDFT1, FEM1B, FEM1C, FEN1, FEZ1, FGF1, FGF14, FGL1, FIBP, FIGN, FITM2, FKBP10, FKBP5, FKBP6, FKBP7, FLNA, FN1, FNBP1L, FNTA, FOS, FOXA1, FOXD1, FOXN2, FOXP1, FOXRED1, FPR3, FRA10AC1, FRMD4A, FRZB, FSAF1, FSCN1, FSTL3, FUBP1, FUT7, G0S2, GABRB3, GADD45A, GAL3ST4, GALNT2, GALNT3, GALNT7, GAS7, GATA3, GATAD2A, GATB, GBP5, GBX1, GCAT, GCNT3, GDF11, GDF15, GDF3, GDI2, GEM, GFPT2, GGH, GINM1, GJA1, GJD2, GK, GLA, GLRX, GLUD1, GLUL, GMPS, GNA13, GNAI2, GNAS, GNAT2, GNB1, GNE, GNG12, GNG4, GNG5, GNG7, GNG8, GNGT1, GNL2, GNPDA1, GNPTAB, GNRH2, GNRHR, GOT1, GPC3, GPCPD1, GPM6B, GPR160, GPRASP3, GPX1, GPX2, GRAMD1B, GRB10, GRIA1, GRIA2, GRIK1, GRWD1, GSAP, GSG1, GSK3A, GSTM1, GSTT1, GTF3A, GTF3C4, GYG2, H1-0, H1-6, H2AX, H3C12, H4C1, H4C2, H4C4, HACD1, HACL2, HAPLN4, HAT1, HAUS3, HCN2, HCN4, HDAC2, HEATR1, HEATR3, HEG1, HENMT1, HERC4, HERC6, HES2, HILPDA, HK1, HLA-A, HLA-B, HLA-DPB1, HLA-DRB1, HLX, HMGB1, HMGB2, HMGN1, HMGN3, HMGXB4, HMOX1, HNRNPA0, HNRNPD, HNRNPR, HOMER1, HOXA10, HOXA6, HOXB2, HOXB3, HOXB5, HOXB7, HOXC5, HOXC8, HPD, HPGDS, HPS4, HRH4, HS3ST2, HSD17B2, HSD3B7, HSPA1B, HSPA1L, HSPD1, HTR3B, HTRA2, IAPP, IARS2, ID2, IDH3A, IDI1, IDUA, IFIT5, IFITM3, IFNA13, IGFBP1, IGFBP4, IGFBP5, IKZF2, IKZF4, IL10RA, IL11RA, IL13RA1, IL18R1, IL1RN, IL2RG, IL32, IL6ST, IL7, IMMT, INA, INHBA, INHBB, IP6K2, IQGAP1, IQUB, IRF2, IRF6, IRGM, IRS1, ISG15, ISG20, ISLR, ISYNA1, ITGA2, ITGAE, ITGAV, ITGB2, ITGB5, JADE1, JAG1, JAK1, JAK2, JUN, JUNB, KALRN, KANSL1, KAT6B, KATNB1, KCNIP4, KCNN4, KCNQ1, KCNQ5, KCTD5, KDM5B, KIAA0513, KIAA1217, KIAA1549L, KIAA1614, KIF20B, KIF23, KIF2C, KIF5B, KIT, KITLG, KLC1, KLF1, KLF4, KLF9, KLRC3, KLRG1, KNTC1, KPNA2, KRT15, KRT17, KRT5, KRT81, KSR1, LAMA4, LAMB2, LAMB3, LAMTOR5, LAPTM5, LCE3D, LCN2, LDB2, LDHA, LDHB, LDLR, LGMN, LHCGR, LHFPL3, LHX9, LIG3, LILRB1, LIMCH1, LIMD2, LIMK2, LIPG, LMNB1, LOXL2, LRATD2, LRFN4, LRIG1, LRP2BP, LRP4, LSAMP, LSM4, LSP1, LSR, LTBP1, LY6E, LYL1, LYZ, MAFK, MAGI2, MAGOH, MAL, MALT1, MAML1, MAN1A1, MAN2A1, MAP2K1, MAP2K5, MAP3K7, MAP4K4, MAP7D2, MAPK1, MAPK11, MAPK3, MAPKAP1, MAPKAPK5, MAPRE2, MARCKS, MASTL, MAT2B, MAZ, MBTPS1, MCCC2, MCM2, MCM4, MCM5, MDM2, MELK, MEST, METTL9, MFAP2, MFAP3L, MGARP, MGLL, MGST3, MIB2, MICALL1, MINDY2, MINK1, MLEC, MLLT3, MLPH, MLST8, MME, MMEL1, MMP2, MNAT1, MNDA, MPHOSPH6, MRPL45, MRTFA, MRTO4, MS4A6A, MSH5, MSLN, MSR1, MSRB3, MT2A, MTA1, MTAP, MTF1, MTHFD1, MTSS1, MUC15, MUC21, MUC7, MVK, MXI1, MYC, MYEF2, MYH11, MYL12A, MYLK, MYO6, MYOF, N4BP2L2, NAA10, NAA20, NABP1, NADSYN1, NAE1, NANOG, NAP1L4, NASP, NAT2, NBL1, NCAM2, NCAPD2, NCAPG, NCAPH, NCBP2, NCOR2, NDN, NDRG1, NDUFA13, NDUFA5, NDUFAB1, NDUFAF2, NDUFB9, NDUFS7, NDUFV2, NECTIN3, NECTIN4, NEIL1, NEK2, NEK4, NELL2, NEUROD4, NFATC1, NFE2L1, NFIA, NFIB, NFYA, NHLH1, NHP2, NIP7, NKAPL, NLN, NLRX1, NME2, NMU, NNT, NOAZFP, NOD2, NOSTRIN, NPL, NPPB, NPR2, NPR3, NQO1, NR0B1, NR1D2, NR2F1, NR5A1, NSDHL, NUAK1, NUDT19, NUP43, NUP54, NUP62, NUP85, NUP88, OAS1, OAZ3, OBSCN, OCIAD2, OGFOD1, OGFOD2, OGFR, OLIG2, ONECUT2, OR10A4, OR10P1, OR2T2, OR4C6, OR52H1, OR56A4, ORC2, OSMR, OSR1, OSTM1, P2RY6, P4HA1, PA2G4, PACS2, PAK5, PALLD, PAN2, PAPOLA, PAPSS1, PARD3, PAX2, PCBP1, PCMT1, PCNX3, PCSK1, PDCD4, PDE1C, PDE4DIP, PDGFA, PDGFB, PDHB, PDIA3, PDK1, PDK4, PDLIM5, PDPK1, PDXK, PEG10, PELI1, PELI2, PF4, PGAM1, PGAP2, PGM1, PHB2, PHGDH, PHIP, PHLDA2, PI4KB, PIGQ, PIK3CB, PIK3R1, PIP5K1B, PIPOX, PLA2G12A, PLA2G2A, PLA2G2D, PLA2G6, PLAAT3, PLAAT4, PLAU, PLCD1, PLCG1, PLD1, PLEKHG4B, PLIN2, PLK1, PLK4, PLN, PLOD2, PLPP3, PLPPR1, PLPPR2, PLPPR4, PLSCR1, PLXNA4, PML, PNMT, PNN, POLA2, POLB, POLR1A, POLR2C, POLR2J3, POLR2K, POLR3K, POM121, POR, POU2F2, PPARG, PPFIA4, PPM1A, PPM1K, PPP1R15B, PPP1R1A, PPP2CB, PPP2R1A, PPP2R5A, PPP2R5B, PPP2R5D, PPP3CA, PPP3CC, PRC1, PRCP, PRDM1, PRDM14, PRDX1, PRDX3, PRELP, PREX1, PRG4, PRKAA2, PRKACG, PRKAR1B, PRKAR2B, PRKCB, PRKCD, PRKCE, PRKCI, PRKCQ, PRMT1, PROK2, PROX1, PRPF38B, PRPF8, PRR4, PRRX1, PRSS1, PRSS23, PRSS41, PSAP, PSD3, PSG2, PSMA1, PSMA6, PSMB5, PSMB9, PSMC3, PSMC4, PSMC6, PSMD12, PSMD14, PSMD4, PSMD7, PSMD9, PSME2, PSMF1, PTER, PTGS1, PTHLH, PTK2B, PTMA, PTP4A1, PTPN13, PTPN6, PTPRF, PTPRN2, PTPRT, PTTG1, PTX3, PVR, PYROXD2, QKI, RAB11FIP5, RAB13, RAB15, RAB26, RAB3IP, RAB6A, RACGAP1, RAD23A, RAD51, RAD51AP1, RAD9A, RAF1, RAMP3, RANBP1, RAPGEF1, RASGRP1, RBFOX3, RBKS, RBM12, RBM12B, RBM47, RBM8A, RBMX, RBP3, RCL1, RCN3, RDH14, RECK, REG1A, RELL1, REPIN1, RER1, RERE, REV3L, RFC4, RFNG, RFTN1, RGCC, RGL1, RGS10, RGS16, RGS2, RHOA, RHOC, RHOJ, RHOQ, RIC8A, RIMKLB, RIPK1, RIPK4, RIPPLY3, RMI1, RNASE3, RNF11, RNF19B, ROBO1, ROMO1, ROPN1, RPA2, RPA3, RPL11, RPL13A, RPL17, RPL22, RPL32, RPL36A, RPL39, RPL7, RPS25, RPS4Y1, RPS5, RPS6KA5, RRAD, RRM1, RRP1, RTN2, RUNX2, RXFP4, S100A10, S100B, SAP30L, SAR1A, SATB2, SCARB1, SCN10A, SCN11A, SCN1B, SEC16A, SEC22A, SEC63, SELL, SELPLG, SEMA3C, SEMA3E, SERHL2, SERPINB9, SERPINE1, SERPING1, SET, SF3A1, SFI1, SFPQ, SFTPB, SGK1, SGMS1, SGMS2, SGTB, SH3BP2, SH3BP4, SH3D19, SH3GL2, SHARPIN, SHMT1, SIAH2, SIGLEC5, SKA3, SKP1, SLAMF6, SLBP, SLC12A7, SLC12A8, SLC12A9, SLC1A2, SLC22A23, SLC22A3, SLC24A1, SLC24A3, SLC25A34, SLC25A36, SLC25A5, SLC26A2, SLC30A4, SLC35E3, SLC40A1, SLC48A1, SLC4A8, SLC6A8, SLC71A2, SLC7A5, SLC8A3, SLC9A3, SLCO1A2, SLCO3A1, SLFN5, SMARCC1, SMARCD3, SMC4, SMIM29, SMTN, SNAI1, SNAP91, SNN, SNRPG, SOCS3, SOD2, SOHLH2, SORBS1, SORBS3, SORT1, SOX11, SP1, SPAG5, SPAG9, SPARC, SPC25, SPDL1, SPI1, SPOCK2, SPRR2B, SPRR2E, SPTLC2, SPTLC3, SRD5A2, SREBF2, SRPX, SRSF12, SRSF2, SRSF6, SSH1, SSH3, SSRP1, ST13, ST6GALNAC5, STAT1, STIMATE, STK17B, STK3, STK40, STMN4, STRADA, STRADB, STS, STX5, SUB1, SUMO1, SUPT16H, SYK, SYN2, SYNGR2, TACSTD2, TAF10, TAL1, TALDO1, TAP2, TARDBP, TAX1BP3, TBC1D16, TBC1D8, TBC1D9, TBPL1, TBX2, TBX3, TBXA2R, TC2N, TCEA1, TCF19, TCF4, TCF7L1, TCF7L2, TDRD1, TEAD4, TES, TFAP2C, TFB2M, TFDP1, TFR2, TGDS, TGFB2, TGFBI, TGM1, THAP6, THBD, TIMP1, TINAGL1, TLCD4, TLK1, TLN1, TLR7, TMEM108, TMEM109, TMEM131L, TMEM179B, TMEM248, TMEM267, TMEM45A, TMEM45B, TMEM51, TMEM97, TMPO, TMSB4X, TMX4, TNFRSF10B, TNFRSF25, TNNI1, TNNI3, TNPO2, TNS4, TOB1, TONSL, TOP2A, TOPORS, TOR3A, TPM2, TPR, TPX2, TRA2A, TRAF4, TRAPPC5, TRAT1, TRIM29, TRIP13, TRIP6, TRNP1, TRPC6, TRPV5, TSPAN5, TTC38, TTK, TTN, TUBA1A, TUBA8, TUBB2A, TUBB4A, TUFM, TUFT1, TULP3, TUT7, TXNIP, TXNRD1, TYW5, UAP1, UBA1, UBE2D1, UBE2E1, UBQLN2, UCN, UGCG, UGDH, UGT1A7, UGT2B17, UGT2B7, UNC119B, UNC93A, UQCC2, UQCRQ, URB1, UROS, USP11, USP13, USP2, USP27X, USP4, USP46, USP51, USP54, USP9Y, UTP20, UXS1, VAT1, VAV1, VBP1, VEGFA, VLDLR, VNN1, VPS36, WARS1, WASHC4, WFDC2, WIPI2, WNT1, WNT9A, WSB1, WT1, WTAP, XPO1, XRN1, YIPF4, YWHAB, YWHAH, ZBTB16, ZBTB17, ZBTB7A, ZDHHC3, ZDHHC6, ZEB2, ZGRF1, ZIC4, ZKSCAN3, ZKSCAN5, ZMAT3, ZMIZ2, ZMYND8, ZNF135, ZNF141, ZNF143, ZNF148, ZNF185, ZNF32, ZNF436, ZNF451, ZNF536, ZNF576, ZNF596, ZNF628, ZNF711, ZNF821, ZNRF2, ZPBP, ZSCAN2, ZSCAN32, ZWINT

Column: ADVS-8-2101458-s006.xlsx-S_Table_8_1_TCGA-Unnamed_85
Caption: Supporting Table 8.1  Click here for additional data file
Genes (1353): A2M, A4GALT, ABCA1, ABCA5, ABCA8, ABCC5, ABCG4, ABHD14B, ABL1, ABLIM1, ABLIM2, ABTB1, ABTB2, ACAD10, ACSL1, ACSM3, ACTB, ACTL6B, ACTR1A, ADAM10, ADAM15, ADAM23, ADAMTS4, ADCY1, ADCY3, ADD1, ADD3, ADGRA2, ADH1C, ADSS1, AFAP1L2, AFG2A, AGPAT2, AGT, AGXT, AHCY, AHNAK, AIMP1, AIMP2, AK2, AKAP12, AKAP9, AKR1C2, AKR1C3, ALAD, ALDH1L2, ALDH2, ALDH3B1, ALDH4A1, ALDH6A1, ALDOA, AMFR, AMIGO2, AMMECR1, AMY1B, ANAPC5, ANKS4B, ANP32A, ANP32E, ANXA2, ANXA4, AP1B1, AP1M2, AP3S1, APBB1, APIP, APOA2, APOB, APOE, APPL1, APRT, AQP3, ARFIP2, ARG2, ARHGAP22, ARHGAP25, ARHGEF1, ARHGEF11, ARHGEF4, ARHGEF6, ARL4A, ARL6IP1, ARMC3, ARMC8, ARRB1, ARSI, ART3, ASB4, ASB9, ASF1B, ASL, ASNS, ASRGL1, ASS1, ATAD2, ATCAY, ATF4, ATP2B4, ATP5F1D, ATP5PO, ATP6AP1, ATP6V0E1, ATP6V1H, ATRNL1, AURKA, AURKB, AXIN2, B3GNT8, B4GALT2, B4GALT4, BABAM2, BAG2, BARD1, BASP1, BCAN, BCAP31, BCAR1, BCL3, BHMT, BID, BIRC5, BLK, BLVRB, BMERB1, BMP4, BMP7, BRD8, BTK, BTN1A1, BUB1B, BUD31, BYSL, BZW2, C16orf46, C19orf67, C1R, C2orf76, CA12, CA2, CABP1, CACNG4, CACYBP, CALD1, CALML6, CALR, CAMK1G, CAMK2B, CAMK2N1, CAPN15, CARM1, CASK, CASP4, CASP9, CAV2, CAVIN3, CBLL1, CBR1, CBX4, CBY1, CC2D2A, CCBE1, CCDC102A, CCDC15, CCDC169, CCDC33, CCDC83, CCDC88A, CCDC88C, CCL13, CCL21, CCL5, CCN2, CCNB1, CCND1, CCND2, CCNF, CCNG1, CCNG2, CCT4, CCT6A, CCT8, CD2, CD22, CD248, CD28, CD320, CD37, CD40, CD44, CD83, CD84, CDC20, CDC23, CDC25B, CDC26, CDC27, CDC42, CDC42EP3, CDC7, CDH1, CDH13, CDH16, CDH2, CDK1, CDK17, CDKN1A, CDKN2C, CDYL, CEBPZ, CEND1, CENPE, CENPF, CENPH, CENPK, CENPQ, CENPU, CEP72, CEP76, CERS4, CES2, CFAP206, CFH, CFL2, CFLAR, CFP, CHAF1A, CHEK1, CHI3L1, CHKB, CHPT1, CHRND, CHST11, CHST15, CIART, CIDEC, CILK1, CIRBP, CISH, CLDN1, CLDN23, CLDN7, CLDN8, CLPTM1L, CLU, CNOT4, CNTN1, COL11A2, COL14A1, COL18A1, COL1A2, COL5A2, COL6A1, COLGALT1, CORO1B, CORO7, COTL1, COX5B, COX6B2, COX7A2, COX8A, CP, CPOX, CPQ, CPSF2, CPT1A, CRABP2, CRK, CRLF3, CRYAB, CSF3, CSF3R, CSGALNACT2, CSK, CSNK1A1, CST9, CSTF2, CTAG1B, CTBP1, CTNNA1, CTSD, CTSG, CTSL, CTTNBP2NL, CUL1, CUL2, CUX1, CXCL5, CXCR4, CYB5B, CYBA, CYBB, CYLD, CYP19A1, CYP2C8, CYP2R1, CYP3A4, CYP7B1, CYTL1, DAG1, DAZL, DBP, DCK, DCLK1, DCTPP1, DDT, DDX10, DDX17, DDX28, DDX39B, DDX5, DEFB124, DEK, DENND4A, DESI2, DHFR, DHODH, DHPS, DHRS9, DHX40, DIMT1, DIS3, DKK1, DLG3, DMTN, DNAH5, DNAJA2, DNAJB4, DNAJC2, DNAJC22, DNAL1, DNM3, DNMT1, DNPEP, DOCK2, DOK5, DPY19L1, DPYS, DRAM1, DRAM2, DRD2, DSG1, DSN1, DTL, DTX1, DUS2, DUSP26, DUSP8, DUT, DYNC1LI1, DYNLL1, E2F5, EAF2, ECHDC2, ECI1, ECT2, EFEMP1, EFNB3, EGLN3, EGR1, EGR3, EIF2S1, EIF3G, EIF4G2, EIF5, ELAPOR2, ELF5, ELL2, ELOVL1, ELOVL3, EMB, EMC1, EMCN, EMP3, EMSY, EMX2, ENDOD1, ENO2, ENPP1, ENPP2, ENTPD3, EOMES, EPB41L4B, EPHA2, EPHA4, EPHB6, EPRS1, ERBB4, EREG, ERGIC1, ERP44, ESR1, EVX1, EXOC7, EZH2, F12, F2R, F3, F7, F9, FABP5, FADS3, FAH, FAM111A, FAM162A, FAM171A1, FAM20A, FAM32A, FAM86B2, FANCG, FAR2, FARSB, FBLIM1, FBP1, FBXO21, FBXO4, FBXW4, FCGR2C, FCN2, FETUB, FEZ1, FGF1, FGF17, FGF2, FKBP8, FLOT2, FMN2, FN1, FNDC3B, FOXA2, FOXC1, FRAS1, FRMD4A, FRRS1, FRYL, FSTL1, FYCO1, FYN, G6PD, GAA, GABRG2, GABRP, GADD45A, GAK, GAL, GALK1, GALNT5, GAS2L1, GBP6, GBX2, GDAP1L1, GDPD1, GEM, GEMIN7, GJB2, GLG1, GLIPR1, GLOD4, GLP1R, GLT8D2, GMPR2, GNAI1, GNB2, GNB4, GNG10, GNG11, GNG12, GNG5, GNGT2, GNRHR, GOLGA2, GOLGA8A, GOSR1, GPAA1, GPAM, GPC4, GPX4, GRAMD2A, GRB2, GREB1, GRIA3, GRPEL1, GRSF1, GSPT1, GSS, GSTA3, GSTO1, GSTT2, GTF2A1, GTF2H2, GXYLT2, GZMA, GZMB, H2AC16, H2AC25, H2AC6, H2AJ, H2BC12, H3C10, H4C4, H4C5, H4C6, HAND2, HAUS2, HCAR1, HCFC1, HCK, HDAC1, HDAC2, HDAC4, HERPUD1, HEY2, HGS, HHEX, HIF1A, HIPK1, HK2, HLA-B, HLA-DQA1, HLA-E, HMGA2, HMGN4, HMGN5, HNF1B, HNRNPA1, HOMER3, HPRT1, HPSE, HPSE2, HRAS, HS3ST3A1, HS6ST2, HSD11B1, HSD17B1, HSD17B12, HSD3B1, HSF4, HSPA1A, HSPA1B, HSPA4L, HSPA8, HSPB1, HSPH1, HTATIP2, HTATSF1, HYLS1, IAPP, IARS1, ICE2, IDH1, IDH3B, IDO1, IDS, IER5, IFI27, IFI6, IFIT3, IFNA14, IFRD2, IGF1R, IGF2, IGF2R, IGFBP2, IGFBP5, IGFBP7, IKBIP, IKZF2, IL10, IL10RB, IL15RA, IL18R1, IL1B, IL1RAP, IL4R, IL6ST, IL9, ILK, ILRUN, IMMT, IMPA1, INO80D, INPP5E, INPP5K, INS, INSR, IPO5, IQGAP2, IRAG1, IRAK4, IRF1, IRF7, ISCU, ISG15, ITCH, ITGA1, ITGA6, ITGAL, ITGB3BP, ITGB8, ITLN1, IVL, IVNS1ABP, IYD, JAG1, JAK1, JDP2, JUN, JUND, KBTBD12, KCNJ15, KCNK15, KCNQ1, KDM4B, KDM6B, KERA, KHDC3L, KHNYN, KIF15, KIF1B, KIF20A, KIF20B, KIF22, KIF26A, KIF2A, KL, KLF11, KLF4, KLHL26, KMT2C, KMT5A, KNL1, KNSTRN, KNTC1, KPLCE, KPNA2, KRT13, KRT17, KRT18, KRT2, L1CAM, LAD1, LAMA4, LAMB1, LAMB2, LAMC2, LAMC3, LAMP2, LANCL1, LARGE1, LCE3C, LCP2, LDHA, LEFTY2, LEPR, LFNG, LGALS1, LGALS9, LHPP, LHX6, LIG1, LIN7B, LINGO1, LIPE, LIX1L, LLGL2, LMAN1, LMCD1, LMO4, LOC728392, LOX, LPCAT2, LPCAT3, LPXN, LRFN4, LRIG1, LRRN3, LSP1, LTK, LY6E, LY75, LYN, LYSMD2, MACIR, MACROD2, MAD1L1, MAFB, MAGEA12, MAL2, MAN1C1, MAN2A2, MAP2K1, MAP2K2, MAP3K10, MAP3K11, MAP3K8, MAP4K4, MAP7D1, MAP7D2, MAPK13, MAPK14, MAPK8, MAPK9, MAPKAPK2, MAPKAPK5, MATN2, MATN4, MBD4, MC1R, MCCC1, MCCC2, MDH1, MDK, MED24, MEGF6, MERTK, MEST, MGP, MICALL2, MKNK2, MLLT10, MLPH, MME, MMP1, MMP15, MN1, MNAT1, MOB3A, MOGAT2, MORC3, MORC4, MORF4L2, MPHOSPH6, MPL, MPP1, MRC1, MRPL13, MRPL36, MRPL43, MRPL58, MRPS12, MRPS18B, MRTO4, MSH2, MSH4, MSL2, MSRB1, MSRB2, MT1F, MT1H, MT1HL1, MTAP, MTERF1, MTHFD1, MTMR6, MTNR1A, MTUS1, MTX3, MVK, MX2, MYH6, MYL3, MYL4, MYLK, MYO5C, MZT1, NAB2, NAE1, NAMPT, NANP, NAP1L1, NASP, NAT1, NAXD, NBN, NCF2, NCOR2, NDN, NDRG2, NDUFA1, NDUFA6, NDUFAF4, NDUFB10, NDUFB8, NDUFS1, NDUFS3, NEFM, NES, NEUROD2, NFATC2, NFIA, NFKBIB, NFYA, NFYB, NFYC, NGEF, NHSL1, NIPSNAP2, NKAIN3, NMD3, NME1, NME4, NMI, NMT2, NNMT, NNT, NOL7, NOLC1, NOTCH2, NOX1, NPEPL1, NPFF, NPTX1, NR1I2, NR2E3, NR2F1, NRAS, NRIP1, NSUN7, NT5C1B, NTN1, NUDC, NUDT1, NUDT15, NUDT2, NUF2, NUP188, NUP205, NUP93, NUP98, OAF, OASL, OCA2, OCRL, OLAH, OLFM1, OLIG3, OR10AD1, OR56A1, OR5B3, OR5D14, ORMDL2, OS9, OSMR, OVOL2, OXLD1, P3H1, PA2G4, PAFAH1B1, PAFAH1B3, PAFAH2, PAGR1, PAICS, PAK1, PAK2, PANK3, PAOX, PAPSS2, PARM1, PARP15, PAWR, PAX2, PAX9, PBX2, PC, PCCB, PCDH17, PCDHGB6, PCDHGC4, PCK2, PCOLCE, PCYT2, PDE4D, PDE8B, PDGFA, PDGFD, PDPK1, PDX1, PDZD11, PDZK1IP1, PECAM1, PELI1, PELO, PEX13, PFKL, PFN1, PFN2, PGF, PGK1, PGS1, PHF8, PHYH, PI15, PI3, PI4KA, PIAS2, PIAS4, PIK3C3, PIK3CA, PIK3CG, PIK3R1, PIK3R2, PIK3R4, PIMREG, PIPOX, PITPNM2, PITX2, PIWIL1, PJA2, PKD2, PKP2, PLA2G10, PLA2G4D, PLCB1, PLCG2, PLD2, PLEKHB1, PLG, PLK4, PLOD2, PLPP1, PLSCR1, PM20D2, PMAIP1, PMEPA1, PNKP, PNN, PNP, POLD4, POLK, POLR1A, POLR2J, POLR2L, PPIA, PPM1B, PPM1F, PPP1CC, PPP1R11, PPP2CA, PPP2R1A, PPP2R5C, PPP4R3A, PPP4R4, PRCP, PRDM1, PRDX1, PRKAA1, PRKAG2, PRKAR1A, PRKAR2A, PRKCE, PRKCG, PRKD3, PRMT1, PRNP, PRRX1, PRSS2, PRSS23, PRSS27, PRSS8, PSAT1, PSMA1, PSMA7, PSMB1, PSMB6, PSMB9, PSMC5, PSMD1, PSMD10, PSMD13, PSMD6, PSMD8, PSME1, PSPH, PTAFR, PTCH1, PTEN, PTGES, PTK2B, PTN, PTPN22, PTPRCAP, PTPRN2, PTPRS, PTTG1, PWP2, PXDN, PXMP2, PYCR1, PYGL, QPCT, QRFP, RAB11B, RAB11FIP1, RAB20, RAB31, RABGAP1L, RAC1, RAC3, RAD21, RAD51D, RAF1, RAI14, RALBP1, RALGAPA2, RAP1A, RAPGEF4, RARG, RASA1, RASGEF1B, RB1, RB1CC1, RBBP7, RBIS, RBM22, RBM8A, RBSN, RBX1, RCAN1, RCC1, RCE1, RECK, REEP6, REG1B, RFC3, RGS1, RGS2, RGS5, RIBC2, RIF1, RIOK3, RIPK2, RIT1, RMI1, RMND5A, RNASE1, RNF149, RNF4, RNF43, ROS1, RPA3, RPL10, RPL12, RPL13A, RPL17, RPL18, RPL27, RPL28, RPL34, RPL36AL, RPL38, RPL41, RPL7A, RPL7L1, RPLP0, RPRM, RPS27A, RPS5, RPS6KA4, RRAS, RRBP1, RRP9, RTL6, RTL9, RTN3, RTRAF, RUFY2, RUVBL1, RYK, S100A11, S100A8, S100B, SAA1, SALL2, SAMD5, SART3, SAT1, SAYSD1, SCGB1D1, SCN1B, SCP2, SDHA, SEBOX, SEC14L1, SECISBP2L, SELENOP, SELENOW, SELPLG, SEMA3F, SERF2, SERPING1, SERPINH1, SESN3, SESTD1, SETDB1, SFN, SFXN3, SGCE, SGK1, SH3BP5, SH3GLB1, SHB, SHCBP1, SIAH2, SIGIRR, SIN3A, SKIL, SLC13A2, SLC15A2, SLC16A1, SLC16A3, SLC16A4, SLC18A1, SLC1A3, SLC1A5, SLC22A2, SLC29A1, SLC2A4, SLC2A4RG, SLC30A1, SLC30A6, SLC31A1, SLC31A2, SLC34A1, SLC35A5, SLC35E3, SLC3A2, SLC44A3, SLC4A7, SLC67A1, SLC9A1, SLC9A5, SLC9D1, SLCO1B3, SLCO2A1, SLCO4A1, SLIT2, SLK, SLPI, SMAD3, SMAD6, SMARCAD1, SMC4, SMIM19, SMOX, SMPD1, SMS, SMURF2, SNAI2, SNAP47, SNAPC4, SNRPG, SNX24, SNX3, SNX33, SOCS3, SOD2, SOS1, SOX6, SPAG1, SPAG6, SPAG9, SPECC1L, SPG11, SPIC, SPINK2, SPRY2, SPTBN1, SREBF1, SREBF2, SRGN, SRPK2, SSRP1, ST18, ST3GAL6, ST6GAL1, ST6GALNAC3, STAM, STAP2, STAT4, STAU2, STBD1, STC1, STC2, STEAP4, STIM1, STK17A, STK17B, STK32B, SUGT1, SUPV3L1, SV2A, SWAP70, SYNJ2BP, SYT17, TAC1, TACC1, TAF11, TAF13, TAF1A, TAF5L, TANK, TAOK1, TAP1, TBATA, TBCE, TBPL1, TCF12, TCF19, TCP1, TDP1, TENM4, TERF1, TEX30, TGFA, TGOLN2, TGS1, THBS1, TIMELESS, TIMM10, TIMM10B, TIMP2, TIMP4, TIPIN, TK1, TLCD4, TLE3, TLE4, TLL2, TMBIM6, TMEM131L, TMEM158, TMEM178A, TMEM181, TMEM230, TMEM25, TMEM44, TMEM45A, TMEM45B, TMEM50A, TMOD1, TMPO, TNFAIP8, TNFRSF11B, TNFRSF17, TNFRSF1B, TNFSF10, TNFSF9, TNNI2, TOMM40, TOP1, TOP2A, TP53INP1, TP53INP2, TP73, TPCN2, TPM1, TPM4, TPR, TRAF4, TRAF6, TRAK2, TRIM2, TRIM21, TRIM24, TRIM28, TRIM37, TRIM9, TRIP6, TRIT1, TRPC4, TRPM3, TSC22D3, TSHB, TSN, TSPAN12, TSPAN2, TSPAN33, TTC14, TTC39A, TTL, TUBGCP4, TUSC2, TWIST2, TXN, TYMP, TYMS, TYRP1, UAP1, UBA3, UBA52, UBE2B, UBE2C, UBE2I, UBE2L6, UBE2NL, UBQLN2, UBQLN4, UBXN1, UBXN11, UBXN7, UCK1, UGT2B15, UGT2B4, UGT8, ULK2, UNG, UPP1, UQCR11, UQCRHL, USP1, VARS1, VDR, VEGFA, VEGFC, VIM, VIPR1, VKORC1, VOPP1, VPS36, WBP11, WDFY2, WDR62, WDR73, WEE1, WIPF2, WIPI1, WNT10A, WNT16, WNT5A, WNT9B, WWP2, XPOT, XRCC5, YEATS2, ZAN, ZBTB17, ZBTB24, ZBTB8A, ZCCHC24, ZCCHC8, ZDHHC9, ZFP57, ZKSCAN1, ZMAT3, ZMYND11, ZMYND8, ZNF169, ZNF248, ZNF569, ZNF773, ZNF804A, ZNF888, ZWINT, ZZEF1
